Paper: PMC6209208
Gene lists read by software from the paper's tables and supplementary files (Rummagene). Names were converted to human gene symbols, whatever the organism studied; row order is not kept.

Column: pone.0205747.s005.xlsx-Codebook-Variable_Name
Caption: (retinoid X receptor gamma), PPARA (peroxisome proliferator-activated receptor alpha), PPARG (peroxisome proliferator-activated receptor gamma) (**S5 File**)  Genes dataset.This is a tab file containing a listing of genes expression information, and comparision results between liver donor, and NAFLD patients.(XLSX)  Click here for additional data file
Genes (10): ALDH1A3 RXRB ADH1B RDH11 RDH10 CYP26A1 AKR1B10 PPARA DHRS4 ALDH1A2

Column: pone.0205747.s005.xlsx-Genes_selected-Query
Genes (21): ALDH1A1 ALDH1A3 CRABP1 ADH1C ALDH1A2 DHRS4 RBP1 RXRG RXRB ADH1A PPARG RARB ADH1B RDH10 CYP26B1 DHRS3 RARG PPARA RDH11 RBP4 RDH5

Column: pone.0205747.s005.xlsx-Genes_selected-Match
Genes (24): CYP26B1 CRABP1 PPARA RARG CRABP2 RXRG DHRS4 RDH5 RBP1 ADH1B CYP26A1 ADH1A AKR1B10 RARB ALDH1A3 RDH11 RDH10 PPARG ALDH1A2 ALDH1A1 ADH1C RXRB RBP4 DHRS3

Column: pone.0205747.s005.xlsx-SSvsHC_ANOVAcorpt05posthoc-Symbol; pone.0205747.s005.xlsx-SSvsHC_ANOVAcorpt05posthoc-Symbol_1; pone.0205747.s005.xlsx-SSvsHC_ANOVAcorpt05posthoc-ILMN_Gene
Genes (9): ALDH1A2 RDH11 DHRS4L2 RXRB DHRS4 CYP26A1 PPARA ADH1B ALDH1A3

Column: pone.0205747.s005.xlsx-NASHvsHC_ANOVAcorp05posthoc-Symbol; pone.0205747.s005.xlsx-NASHvsHC_ANOVAcorp05posthoc-Symbol_1; pone.0205747.s005.xlsx-NASHvsHC_ANOVAcorp05posthoc-ILMN_Gene
Genes (8): ALDH1A2 DHRS4 AKR1B10 ALDH1A3 DHRS4L2 PPARA RDH11 RDH10
